Gene lists read by software from the paper's tables and supplementary files (Rummagene). Names were converted to human gene symbols, whatever the organism studied; row order is not kept.

Genes (57): VSIR, CMKLR1, CD40, ACVRL1, ABL1, PRF1, CD2, CD1A, CMA1, CD163, APAF1, CD40LG, CCR1, ARG1, NDUFAF7, BASP1, BTLA, A2M, CCL17, BLK, CD28, CCL1, GPR146, PDCD1, PLIN2, DDX4, CTNNB1, ALOX5, AEBP1, ACTB, BRCA1, HS3ST1, IL10, ACKR3, PRKAR2B, BMP2, ANLN, NDUFAB1, CD38, TNF, ACVR1, NFYA, AURKA, CCR4, ZEB1, RAD52, CD160, CIITA, ARL4C, CD177, CD8A, CCR8, AFMID, CD83, AK2, CLEC4C, B2M
Column: elife-86032-supp1.xlsx-Supplementary_file_1a-Genes
Caption: framework, a total of 61 TME-related signatures were collected to form the TME panel (**Supplementary file 1a**)  Identification and validation of comprehensive characterization of colorectal cancer (CCCRC) classification.(a) The 61 tumor microenvironment (TME)-related signatures used to comprehensively characterize CRC. (b) Overlapping genes between 61 TME-related signatures. (c) The datasets used to identify and validate of CCCRC classification. (d) Univariate cox analysis and Kaplan–Meier method showing the ability of the 61 TME-related signatures to predict disease-free survival and overall survival in the CRC-AFFY cohort. (e) Difference analysis of metabolism signature scores between the four CCCRC subtypes in the CRC-AFFY cohort. (f) The information of clinicopathological characteristics and CCCRC subtypes in the CRC-AFFY and CRC-RNAseq cohorts. (g) Associations between clinicopathological characteristics and CCCRC subtypes. (h) Multivariate Cox proportional hazard regression analysis for disease-free survival and overall survival adjusting for the CCCRC subtypes and clinicopathological characteristics in the combined cohort (the CRC-AFFY and CRC-RNAseq cohorts). (1) A total of 254 hematoxylin and eosin (HE)-stained whole-slide images used to evaluate histological characteristics of CCCRC subtypes

Genes (56): SELP, FZD1, UPP2, ACTG1, CTSG, ACAN, NDUFAB1, MS4A2, CYP51A1, IL12A, ADAM15, JAG1, IFNG, TGFB1, MRE11, BMP4, HLA-DMA, CD68, CD19, AFP, ASCL2, SLC25A13, CTLA4, CD58, IL10, CXCL13, CCR2, HLA-A, CD27, ANXA5, B4GALNT4, ABCC8, POLR2J, CXCR3, IFNB1, LAMP3, ADM, AURKB, CD1E, AKR1B1, VSIR, CD274, CD6, CYBB, CCL22, ACVR1, CD8B, ANP32E, CD226, ZEB2, IFIT1, GZMA, CCL2, ATF4, NADK, CD3D
Column: elife-86032-supp1.xlsx-Supplementary_file_1a-Unnamed_4

Genes (58): CCR3, ACTN1, CD70, C2CD4A, IL12RB2, CEBPB, MTMR7, ANPEP, TYMP, CD276, ADA, FOXP3, CD27, ATM, TGFB2, ADAM10, CCL3, AREG, ADORA2B, FOXN3, ASRGL1, LIG3, CD160, ADIPOR1, BUB1, ST3GAL1, CTLA4, HLA-B, CD3E, ANGPT1, IFNA2, CXCR5, AGR2, HLA-DMB, CXCR1, CCL1, ATAD2, LGALS9, CITED1, GSK3B, IL12B, GZMB, TPSAB1, IL13, CD244, PRSS3, EOMES, TCF4, AHR, PSMB1, CD209, AMD1, CSF1R, IFIT2, IDO1, CD22, PDK4, ADIPOR2
Column: elife-86032-supp1.xlsx-Supplementary_file_1a-Unnamed_5

Genes (53): NDUFAB1, IKZF2, CXCR2, CD244, FASLG, BCL2, PDK2, IL4, CREM, RETSAT, IFIT3, BAK1, ADSS2, HIPK2, IL3RA, CCL4, CCR7, CTNNB1, HLA-DPA1, IDS, CD3G, PDCD1LG2, LTBP3, AKT1, EOMES, CD28, C2CD4B, AGT, APC, ICOSLG, IL2, IL1B, CCR4, ANGPT2, ADAM15, SLC25A5, AK4, CCL3, REV3L, ARHGEF6, HAVCR2, HLA-C, TGFB3, AASS, AURKA, AKNA, AXL, CACNA2D2, CCNB1, IL10, CCL13, ADAM10, CD79A
Column: elife-86032-supp1.xlsx-Supplementary_file_1a-Unnamed_6

Genes (51): UQCRC1, ALDH1A1, CCND1, IL21, SLC2A3, IKZF4, BRCA1, CD274, TNFSF10, BID, CTPS2, AQP1, NECTIN3, IL4I1, RPS20, CCR5, IL5, CSF1, MLXIPL, ALDH1A2, SP100, GNLY, CCL5, ACSM3, CD40, CDH1, ATP5PB, CD5, CRHBP, ADAM12, DCN, CA2, BRIP1, ADAM17, IL22, NLRC5, FZD7, FBLIM1, BEX1, CD40LG, SLAMF1, AKT1, HLA-DPB1, FGFBP2, CD34, CD79B, ELANE, ALDOC, IL23A, IRF7, LAG3
Column: elife-86032-supp1.xlsx-Supplementary_file_1a-Unnamed_7

Genes (52): BAG1, CD40LG, ANXA1, CCR6, TAP1, IYD, DRC2, GZMA, ANG, MRC1, PDGFRA, BEX4, RRM2B, TNFSF14, FCGR3B, MAN2B2, ISG20, ICOS, PDCD1, HLA-DQA1, ERCC1, ASCL1, ITK, IRF5, GATA3, EMP1, PSME4, ANGPTL4, MIF, CDC42, CCNE1, GNA15, GPC1, FERMT2, CREBBP, CCL7, F3, IRF8, ALX1, CR2, CTLA4, CASP8AP2, ADAM15, STAT4, BOK, ADAM8, GNLY, IL10, NDUFS1, IL6, CDH3, IL21
Column: elife-86032-supp1.xlsx-Supplementary_file_1a-Unnamed_8

Genes (48): TAP2, GZMB, TNFRSF18, MX1, ATOH1, CCL8, CDK2, ATF3, CBX5, CD48, MPC1, ENTPD2, SLAMF1, TNFSF15, MNAT1, PDCD1LG2, PTGS2, CEACAM3, REST, NOS2, MSR1, ADAM17, TSPOAP1, GDNF, HLA-DQB1, RPS6KA6, BRCA2, AMELX, ANXA1, MDH1, ASCL2, ACSL4, LILRA4, IL6, FFAR2, GSTO2, EVI2A, FLNA, HAVCR2, VIM, TBX21, MAPK14, F12, CCR7, FCRL5, SLC6A7, ADAM9, BGN
Column: elife-86032-supp1.xlsx-Supplementary_file_1a-Unnamed_9

Genes (47): MS4A1, BNIP3, CD70, NCOR2, LAG3, ADAMTS1, CETN3, CCL11, XYLT2, CS, TYMP, ANXA2, SOCS3, FCER1G, CHRM3, CCR8, MPO, SIGLEC1, MX2, MTHFD2, TAPBP, CCNA2, GZMH, TIGIT, FLNC, AXIN2, ADAM19, TNFRSF18, HLA-DRA, GNB5, PSMC4, MRE11, PHEX, ATP2B2, CASP2, GZMK, TNFSF18, NT5C2, C1QB, SLC4A11, CBS, GREM1, GBP2, TP63, AMER1, PON1, CDH2
Column: elife-86032-supp1.xlsx-Supplementary_file_1a-Unnamed_10

Genes (44): CAD, CXCL1, EDN1, VSIR, CHDH, GTSE1, CCL13, LAIR1, B4GALT1, TRAT1, TNFSF4, TNFRSF25, CROT, SOX5, PLD4, LIF, AZGP1, CDH4, CCNB2, CASP4, CD80, PRKACA, E2F1, CD44, CALD1, TNF, ANXA6, ATP7A, PAX5, RSAD2, PGLYRP1, IFNG, CCR9, ADAMTS16, COASY, ADAM8, HLA-DRB1, DERA, RFC1, DOC2B, HAGH, AQP5, BNIP3L, ILK
Column: elife-86032-supp1.xlsx-Supplementary_file_1a-Unnamed_11

Genes (40): PRTN3, NDUFB4, BAZ2B, TDP1, ATF3, TNFRSF4, AXL, TNFSF10, CD44, EFNB2, RDH11, CENPF, TNFSF8, CASP9, CCL14, PTCRA, TIGIT, ACACB, SOX6, AXIN2, PAX2, FFAR2, F12, AK6, ADAMTS18, CXCL2, PPP2R5C, KIR2DL4, ESCO2, CD86, CA9, STAP1, CCR10, PRF1, ADAM9, ITGB1, CAPG, CCND1, ABCB4, CPS1
Column: elife-86032-supp1.xlsx-Supplementary_file_1a-Unnamed_12

Genes (35): KLRC2, BMI1, AURKA, TNFRSF13B, DAPK3, MCM2, RRM2B, CXCL3, CCNE1, ADAMTS1, PTGS2, CCL15, CXCR1, SARS1, TBX21, EGR3, TNFSF9, CA12, ADCY2, TNFRSF8, BAMBI, PAX8, GDE1, BCL2, FURIN, B4GALT7, ADAMTS4, CHST11, CXCL12, ME1, TP73, UPB1, CXCL1, LIMS1, SOX9
Column: elife-86032-supp1.xlsx-Supplementary_file_1a-Unnamed_13

Genes (35): GMPR2, WNT3, CCNE2, EPHB4, DDIT3, MCM6, ADAMTS5, ZAP70, MOCOS, LIMS2, GPR25, OTC, PELO, CDH11, BOC, IDH3G, GUCY1A1, AXL, CXCL2, CNOT4, ADAMTS14, BCL2, KLRF1, CYP11A1, CXCR2, CCL16, NUP160, OSBPL7, GNB1, TNFRSF13C, CAV1, BCL3, CXCR4, ERCC8, TNFRSF9
Column: elife-86032-supp1.xlsx-Supplementary_file_1a-Unnamed_14

Genes (33): CXCR3, RAPGEF3, C6orf62, DNAJA1, H1-0, TNFRSF17, CYP2E1, PTK2B, SAMHD1, RPL26L1, BCL9L, PRDM1, CCNG2, E2F2, CDC25C, PDK3, CCL17, CHPF2, PARVA, CKS1B, MKI67, SALL1, IL17A, ADAMTS16, ENTPD1, CXCL3, SLC46A1, TNFSF14, ADAMTS8, RFC2, B2M, AGK, KLRK1
Column: elife-86032-supp1.xlsx-Supplementary_file_1a-Unnamed_15

Genes (30): CXCR4, NCR1, DHODH, MYBL2, VCAN, KLF6, ADAMTS9, PARVB, ADAMTS18, MRI1, BMP2, HHLA2, BMI1, DCLK1, CKS2, SIX2, SDHA, CCL18, BAX, GNAS, ACACB, EP300, CDC45, HBB, POLD1, FGF2, IL17C, ICAM1, ALDH3B1, CA2
Column: elife-86032-supp1.xlsx-Supplementary_file_1a-Unnamed_16

Genes (30): COL1A1, CAMK2N1, ME2, PHKA2, ARSD, CCL19, GSN, IL1A, BMP4, SMO, GPC4, PLK1, BMP2, NME3, DUSP1, NTHL1, NCR3, BCAN, UIMC1, CXCR5, HLX, ICOS, PSMA4, IL17F, CDC6, ADAMTS2, BMP6, GNA11, FGFR1, PXN
Column: elife-86032-supp1.xlsx-Supplementary_file_1a-Unnamed_17

Genes (28): CCL5, L2HGDH, VEGFD, EPHB3, BMP5, ICOSLG, TP53BP1, RAPGEF4, ADAMTS3, EFNA1, RSU1, IFI16, NMRK2, CCL20, TPR, STAT1, ALDH18A1, IL17RC, NME4, IL1B, CXCR6, COL1A2, BRAF, NKG7, AURKA, CDCA2, PNPLA4, BMP1
Column: elife-86032-supp1.xlsx-Supplementary_file_1a-Unnamed_18

Genes (29): HEXB, BCAT1, POLB, BMP7, CNOT3, TESK1, CCL21, IL2RA, TCF15, CDCA3, COL3A1, ADAMTS4, CCND2, CXCL8, IL17RE, IL6, GSR, SH2D1B, MED24, NDUFB2, ESAM, FOXC2, CASP8, INHBA, BSG, XCR1, ENO2, ITPR3, MCCC1
Column: elife-86032-supp1.xlsx-Supplementary_file_1a-Unnamed_19

Genes (29): HSP90AA1, IL6, CXCL8, CD200, PCBP4, WNT4, CDCA8, STARD3NL, VASP, FLT1, CCL22, IL23A, PDPR, CYRIA, CX3CR1, XRCC1, NUDT1, ADAMTS5, COL5A1, KRT8, RPL18, CAV3, PPP2CB, BMPR1A, INHBA, F3, GYG2, CAPN1, CA9
Column: elife-86032-supp1.xlsx-Supplementary_file_1a-Unnamed_20

Genes (27): FOS, CDH2, IL6R, CAPN10, OAT, FSTL1, CXCL10, CCL23, LRP2, NDC1, XAB2, TFAP4, IMPDH1, IL12B, LGALS9, WNT9B, ILDR1, DLD, COL5A2, RUNX2, ADAMTS8, ABHD5, CENPA, CCDC88A, PPP2R1A, CD24, FLT4
Column: elife-86032-supp1.xlsx-Supplementary_file_1a-Unnamed_21

Genes (27): WT1, NFATC4, COL6A2, CLASP1, JUN, AK1, KLRC1, STX1A, GPC1, KARS1, ADAMTS9, TNFRSF9, FH, POLD3, LONRF3, APOB, CCL24, FN1, CAPN11, NR3C1, E2F1, PIK3C2A, CCND1, CD33, CENPE, FZD2, RUNX1
Column: elife-86032-supp1.xlsx-Supplementary_file_1a-Unnamed_22

Genes (26): RGCC, COL6A3, LTK, XRCC5, CCL25, CD38, GYS1, HEBP2, CLASP2, CAPN12, COQ9, PSME4, PRKAG2, KLRK1, CCNB1, AGRN, CCR7, ATP5F1D, P2RX7, TM4SF1, LHPP, ST3GAL6, MBTPS2, CHAF1B, IL18, GPLD1
Column: elife-86032-supp1.xlsx-Supplementary_file_1a-Unnamed_23

Genes (26): NR1H4, MOCOS, CD24, IGFBP4, MLLT3, NR4A1, LTA, CXCL10, CCL26, CKAP2L, MLX, HIF1A, CAPN13, RBL2, COL1A1, APP, DNPH1, NDUFB7, SLC44A1, PFKP, CD44, RIF1, COL10A1, PMAIP1, CD86, SLC23A2
Column: elife-86032-supp1.xlsx-Supplementary_file_1a-Unnamed_24

Genes (26): NBN, ID1, ELOVL5, CCL27, SH2D6, PALB2, PRKAR1A, COL11A1, POLB, SLC16A8, AGXT2, CD274, CDK1, MICB, NR4A2, IRAK2, CKAP5, CYB5R3, CDCA7, ASPN, CORO1C, HK1, PHKA1, KIF26B, ASNS, CAPN14
Column: elife-86032-supp1.xlsx-Supplementary_file_1a-Unnamed_25

Genes (26): CDC42, GML, CKS1B, CD44, ITGA5, ACO2, SIRT1, KLHL8, KLKB1, GNB3, CAPN15, BCAN, TNIP2, MTHFD1, RPL31, NT5E, CRB2, CDK6, PPP2R1B, ALOX5, COMP, CCL28, UMPS, HK2, PKM, SERPINB2
Column: elife-86032-supp1.xlsx-Supplementary_file_1a-Unnamed_26

Genes (26): GLP1R, CX3CL1, TRAF3IP2, DGUOK, CSE1L, GSTZ1, PVR, POLR2E, HMOX1, PPP2R5C, LFNG, CEBPA, BGN, HYAL2, DPEP1, CDCP1, CKS2, SLC52A3, CDH2, ITGAV, BABAM1, PCDH9, CTNNB1, NFKB1, CAPN2, HSD17B10
Column: elife-86032-supp1.xlsx-Supplementary_file_1a-Unnamed_27

Genes (26): AMPD2, CEBPA, IGFBP3, LGR5, PMCH, CLSPN, PPP2R5D, CDH17, RAET1E, POLR2F, VCAN, PYGM, CASP2, SORT1, ACP5, BMP1, YBX2, ACAT1, CXCL1, CUL7, AGPS, CFTR, ITGB1, CAPN3, NFKB2, NDUFAF5
Column: elife-86032-supp1.xlsx-Supplementary_file_1a-Unnamed_28

Genes (25): BMP10, IDH3B, CYP24A1, CDH2, IL6, DHFR, SKIL, CEBPB, PTGS2, CTSK, PARP4, AMPD1, CAPN5, CYP26C1, CXCL2, CHD7, TYR, OLR1, POLE2, PPP2CA, LIMCH1, NUP133, STING1, CDK5RAP3, KDR
Column: elife-86032-supp1.xlsx-Supplementary_file_1a-Unnamed_29

Genes (24): OSBPL5, ABCC1, TMIGD2, PTPRC, NDST1, JUN, SLC25A14, MARVELD1, DAB2, CEACAM1, CAPN6, CORO1C, DLGAP5, APEX1, NT5C1A, CREB1, CXCL3, LOXL2, NAALAD2, BMP2, STK3, OSM, PRKAR2A, CCND1
Column: elife-86032-supp1.xlsx-Supplementary_file_1a-Unnamed_30

Genes (25): MAPK14, SERPINE1, CEACAM5, CXCL2, CXCL5, ALAS1, RGS1, LDHA, GDA, TNFRSF13B, PRKACA, QPRT, MMP14, STK4, BMP4, DSCC1, MEX3A, POLI, CAPN7, FOXM1, MCCC1, DDX5, DAB2IP, GNAI2, ETFB
Column: elife-86032-supp1.xlsx-Supplementary_file_1a-Unnamed_31

Genes (25): TNFRSF13C, POLA1, LOX, CLIC1, CAPN8, NR1H3, HMMR, DCT, CDKN1B, CXCL6, EDNRA, MPP3, TIMP3, OGDH, DACT3, NT5C3A, MAP2K3, CSF1, DTL, NOTCH1, NAMPT, BMP7, RHAG, DBX1, GNB4
Column: elife-86032-supp1.xlsx-Supplementary_file_1a-Unnamed_32

Genes (25): BSG, CXCL8, DAG1, CRP, MIF, COA1, PTGS2, DBX2, TNFRSF1A, PDGFA, NAV1, GCG, TNFRSF14, AGPAT4, NMRK1, TSPAN31, ARG2, ENO1, CAPN9, FAP, POLR2C, CSF1R, ECT2, CNOT2, NT5C
Column: elife-86032-supp1.xlsx-Supplementary_file_1a-Unnamed_33

Genes (25): MXI1, PNPLA6, EXO1, FBN1, CCN2, DDX17, ITPA, RAP1A, CUBN, NDUFC1, ING4, DNMT3A, PDGFRB, MPG, CCL8, TNFRSF17, NUP37, PCDH8, CXCL9, CAPN1, PTX3, TNFRSF1B, BCKDHB, CSF2, CAPNS1
Column: elife-86032-supp1.xlsx-Supplementary_file_1a-Unnamed_34

Genes (25): UCP1, DDX5, TNFRSF18, DRD1, CXCL10, PNPO, CCL19, NBN, FEN1, CTNND1, CAPN10, GPC4, PAICS, FN1, SLC2A1, CYP46A1, CNOT6, DPP4, TP53BP2, PGF, REL, PHGDH, NFIL3, RPS5, CAPNS2
Column: elife-86032-supp1.xlsx-Supplementary_file_1a-Unnamed_35

Genes (25): DLG5, PRICKLE1, DYRK2, STK11, EDN3, EBF1, P4HA1, CASP3, ERCC2, CXCL11, PI4K2B, CAPN11, PDHX, GAS2L3, TNFRSF25, CCL20, PPAT, HAL, RELA, PGM1, BST1, GNAS, CTSB, PIK3CA, TFDP2
Column: elife-86032-supp1.xlsx-Supplementary_file_1a-Unnamed_36

Genes (25): RELB, EEF1A1, GINS2, NDUFS8, CRADD, APOA4, POLR2I, NEK11, EDN1, ADCY7, INPP4A, CAPN12, CAST, CXCL6, GCKR, CXCL12, FOLH1, PTGS2, SERPINE1, TNFRSF4, H2AZ1, DUT, PSRC1, CTSK, EDNRB
Column: elife-86032-supp1.xlsx-Supplementary_file_1a-Unnamed_37

Genes (25): EDN3, APOC3, EPHA2, TNFRSF8, ATP5F1B, PTK2, PAM, ITPR2, EGFR, LIG1, CAPN13, HMGB2, MED17, CXCL13, PSMD14, S100A8, BCL10, GTSE1, SEH1L, CXCL11, DCTD, CD44, PSMC5, PTHLH, CTSL
Column: elife-86032-supp1.xlsx-Supplementary_file_1a-Unnamed_38

Genes (25): CTTN, TNFRSF9, EMX1, AKR1B1, CXCL14, COQ5, EDNRA, LDHB, EIF4B, AIFM1, PDGFB, CAPN14, RPA3, PUDP, PTPRO, HEXB, ACSL3, SMOX, HNRNPU, CXCL5, CDH1, CCL2, ROBO1, HELLS, ARID3A
Column: elife-86032-supp1.xlsx-Supplementary_file_1a-Unnamed_39

Genes (24): MAD2L2, FFAR1, EMX1, COX6A1, HJURP, PIK3CB, CCL3, CAPN15, POLD2, HSD17B4, VNN1, CMA1, UCK1, RPL6, SHC1, PDK1, EP300, B4GALT1, TNFSF13, CXCL12, CXCL16, BCL2L11, EDNRB, TRA2B
Column: elife-86032-supp1.xlsx-Supplementary_file_1a-Unnamed_40

Genes (25): PFKFB3, CCL4, PXDN, EFNA1, SRF, HMMR, SPTBN1, TNFSF13B, GNG13, ERBB4, CAPN2, PLEKHA5, DNM1L, RAD51C, PPARD, AMPD3, CCN1, VNN2, EMX2, RPLP0, SLC9A1, CXCL17, COL10A1, CXCL2, GADD45A
Column: elife-86032-supp1.xlsx-Supplementary_file_1a-Unnamed_41

Genes (25): GTF2H1, CXCL8, SYF2, KIF11, NNT, ERCC2, MSMO1, SVIL, INHBA, TNFSF14, TAL1, XCL1, NUDT12, CCL5, NT5E, EFNB1, COL11A1, CAPN3, GNG11, PFKFB4, BCAP31, RASSF5, ENG, DLD, NUP50
Column: elife-86032-supp1.xlsx-Supplementary_file_1a-Unnamed_42

Genes (25): CXCR2, SCN2B, CAPN5, RAD51AP1, NUDT15, PFKP, SIVA1, TIMMDC1, THRAP3, GNGT1, ELL3, KIF23, TCF7L2, COL11A2, FGF8, RPA2, EPHB2, TNFSF15, CCL7, XCL2, PSME1, PCCB, CRIPTO, LAMB1, XYLB
Column: elife-86032-supp1.xlsx-Supplementary_file_1a-Unnamed_43

Genes (24): ETS2, PGF, CAPN6, GTF2H3, CCL8, GALC, AAAS, KIF2C, TNFSF18, TEK, CCN1, GNAI1, RBP2, COL12A1, NDUFS7, FGFR1, TXN, TFPI, MLLT11, PHGDH, SLC14A1, PLAGL1, LAMC1, ENG
Column: elife-86032-supp1.xlsx-Supplementary_file_1a-Unnamed_44

Genes (24): COQ10B, CCL18, CAPN7, RBBP6, VAV2, GMPR, PGK1, DDR2, PSMD5, TBXAS1, EOMES, ETV1, LGALS1, TGFB1I1, RFC5, RIPK3, NUP188, FGFR2, COL13A1, SLC1A2, LBR, ADCY4, RBP1, TNFSF4
Column: elife-86032-supp1.xlsx-Supplementary_file_1a-Unnamed_45

Genes (24): SLCO3A1, COL14A1, SDC1, SNW1, FOXC2, PGM1, VEGFA, CDK2, COX7A2L, EVI2A, TPBG, ENTPD1, MCM4, FANCE, SYT5, ACAA1, SLC25A1, CAPN8, TNFSF9, EGF, EPB41L5, CCL20, PSMD8, LOX
Column: elife-86032-supp1.xlsx-Supplementary_file_1a-Unnamed_46

Genes (24): ACLY, SOAT1, ARSF, PLAUR, SPR, PYGL, TNFSF4, EGFR, EZH2, FLT3LG, COL15A1, EPHA3, ATP5PB, LOXL2, CAPN9, CDKN1A, ATIC, VEGFC, PPP1R13B, ULBP1, MCM5, CCL23, RAD50, MTAP
Column: elife-86032-supp1.xlsx-Supplementary_file_1a-Unnamed_47

Genes (23): PLOD2, FGF18, CXCL6, PRKAB2, PHLDA3, SDHB, EGR1, LUM, MTOR, FXR1, SOX4, COL16A1, ERBB4, SORCS2, AK7, MTR, PCK2, CAPNS1, MCM6, DGAT2, FABP7, OGG1, PRODH
Column: elife-86032-supp1.xlsx-Supplementary_file_1a-Unnamed_48

Genes (23): FANCL, COL17A1, GCAT, PYGB, NRP1, CNOT1, CAPNS2, LRATD1, SNAP25, ST3GAL3, NUPR1, PPP1R3C, NDUFB3, SPHK2, CXCL11, EXT1, GATA1, UCK2, EPAS1, SLC2A1, NRIP1, MMP2, MKI67
Column: elife-86032-supp1.xlsx-Supplementary_file_1a-Unnamed_49

Genes (23): SLC19A2, THBS1, BBC3, RAE1, EZH2, FBLIM1, MMP11, MED29, PRMT1, RNASE4, MAD2L2, EPCAM, NDUFA8, RPL3, GATA4, H2AC6, NASP, COL18A1, TACC1, GUK1, CHRM3, CASK, SEMA5A
Column: elife-86032-supp1.xlsx-Supplementary_file_1a-Unnamed_50

Genes (23): NCAPD2, CASP3, ERBB2, PRPS2, H2BC21, DLST, DPYS, APOA1, HNRNPM, ARB2A, RPA2, COL19A1, FBXO27, TXN2, CD36, SAT1, TLR2, RAMP2, TEAD2, BCL2L2, AHRR, CIDEB, GATA6
Column: elife-86032-supp1.xlsx-Supplementary_file_1a-Unnamed_51

Genes (23): TNFRSF21, PPFIBP1, NDUFB7, GDNF, MTMR1, PCNA, COL1A1, RAD23B, ERBB3, TNF, NDUFAF4, SACK1D, FERMT1, CAST, AK5, PGK1, SLC2A1, TGIF2, STXBP1, NDC80, TTR, PSMC6, CIB1
Column: elife-86032-supp1.xlsx-Supplementary_file_1a-Unnamed_52

Genes (23): TUBB2B, NEK2, FOXA2, PYCARD, FBXL17, SLC2A3, PSMA3, POLK, CD151, CTSA, ABCD4, RBM38, COL1A2, ATP5F1E, ESM1, AK9, YBX1, GNAS, PHKB, PPP2R1B, ESR1, TNFSF10, TNFSF4
Column: elife-86032-supp1.xlsx-Supplementary_file_1a-Unnamed_53

Genes (23): CDIP1, COL23A1, HDAC2, GSTZ1, COQ6, ADK, NUF2, NUP93, SMUG1, VAV3, FAR2, IL18R1, FOXA3, ESR2, SPAG4, JMJD6, FERMT2, GLO1, VCAM1, PLCB2, PDGFRB, CCNB1, CD44
Column: elife-86032-supp1.xlsx-Supplementary_file_1a-Unnamed_54

Genes (22): NUSAP1, NDUFA1, FOXG1, DCK, WNT5A, TAOK3, PANK3, EZH2, NCKAP1L, G0S2, CD47, ME1, VNN1, WRNIP1, HEY1, COL25A1, HAS3, FGF10, PLAU, ADCY3, STC1, PSMC1
Column: elife-86032-supp1.xlsx-Supplementary_file_1a-Unnamed_55

Genes (22): EZR, IQGAP1, XDH, SHISA5, CDH1, GATA1, MTHFD1L, MDM2, PRRX1, XYLT1, XRCC3, FGF8, RIPK2, CYTIP, COL26A1, PSMB5, DMAC2L, ADGRA2, NFYC, NRG1, PCNA, TGFBI
Column: elife-86032-supp1.xlsx-Supplementary_file_1a-Unnamed_56

Genes (22): ELOVL1, CDA, CACNA1A, F2RL1, PSMA6, SPHK1, PNN, CNOT6L, COL2A1, CEACAM1, MBD4, OPTN, PDZD11, TNFRSF12A, TPI1, GATA2, CEMIP, POLA1, GREM1, HHEX, FGFR1, COX6B1
Column: elife-86032-supp1.xlsx-Supplementary_file_1a-Unnamed_57

Genes (22): PPP2CB, PSME2, SRPX2, GATA3, BRCA2, HIF1A, GART, PRKACB, POLN, UBIAD1, TRAP1, COL3A1, CCRL2, MPZL2, IDI1, CEACAM6, FGFR2, PPIC, VEGFA, FGFR1, POLD3, WWOX
Column: elife-86032-supp1.xlsx-Supplementary_file_1a-Unnamed_58

Genes (22): FLNA, GATA4, PML, PRIM1, FLOT2, COX7C, DDIT4, HMGB1, VLDLR, PSMA7, CXCL13, SOX18, PKLR, MAN2B1, COL4A1, CMPK1, PROS1, PLPP1, LRAT, RPA1, CEACAM8, OSMR
Column: elife-86032-supp1.xlsx-Supplementary_file_1a-Unnamed_59

Genes (22): PCNA, PSRC1, PARVA, FN1, FOXA1, USP28, PLCB3, RASGRP1, ACSL4, COL4A2, HAO1, NFAT5, SLC25A16, FANCI, PSMA2, FLT1, AK4, GFAP, GYS1, CMA1, CXCR4, UQCR11
Column: elife-86032-supp1.xlsx-Supplementary_file_1a-Unnamed_60

Genes (22): NDUFA5, PSMB4, GMPS, ADRA2A, TP53, MUTYH, GPI, RNF213, PTTG1, GFI1, COL4A3, HOXA5, PPFIA4, RORA, GLIPR1, MOAP1, COL10A1, LRP1, AHCY, FOLR1, FLT4, TNIP1
Column: elife-86032-supp1.xlsx-Supplementary_file_1a-Unnamed_61

Genes (22): GLI1, KDM6B, RGS4, AEN, RFC3, RAD21, ECSIT, PSMD10, FOXA1, RBPMS, COL4A4, FN1, HAS1, ITPR1, NUDT5, SDC4, COL11A1, E2F8, PLA2G10, IGF1, BHLHE40, PMAIP1
Column: elife-86032-supp1.xlsx-Supplementary_file_1a-Unnamed_62

Genes (22): RAD51AP1, GPC3, PTGIS, CDK7, FNBP1, FOXC2, COL11A2, KLF7, CACNA1C, NDUFA10, PPP2R1A, SNAI2, FOXA2, COL4A5, SMS, IL2, CARM1, RSPO3, TLR7, SLC44A1, TMEM109, AK8
Column: elife-86032-supp1.xlsx-Supplementary_file_1a-Unnamed_63

Genes (22): GPM6A, GBA2, MAFF, SPOCK1, COL4A6, GAPDHS, IL4R, HPRT1, DTL, COX4I1, STC2, IL23A, COL12A1, FOXC1, FOXM1, CYSLTR2, COA8, OTULIN, MOCS3, SLC25A15, RANGAP1, CCNH
Column: elife-86032-supp1.xlsx-Supplementary_file_1a-Unnamed_64

Genes (22): CHAT, RPS27A, IL11, COL13A1, BMF, E2F7, GPSM2, GCK, NUDT13, TGFBI, MTRR, TRA2A, PRKCA, SAP30, TNIP2, RFC2, GLI1, FOXC2, PSMD7, DDB2, COL5A1, COX7B
Column: elife-86032-supp1.xlsx-Supplementary_file_1a-Unnamed_65

Genes (22): CCBE1, COL5A2, TK2, MOCS1, REV1, CNOT9, OGN, RFC4, CSNK2A2, THBS2, SLC7A5, TPSB2, COL14A1, GPX2, HGF, DAB2IP, IL12B, ADCY8, ZC3H12A, NDUFA2, P4HA2, FOXF2
Column: elife-86032-supp1.xlsx-Supplementary_file_1a-Unnamed_66

Genes (21): THY1, BMPER, COL15A1, IL15, PDHA1, CCNA2, SLC25A19, RRM1, CRYM, COL5A3, FRZB, ZBTB10, BRIP1, HIF1A, RPA2, GNA14, CCR2, DEDD2, OSBPL3, GALK1, STBD1
Column: elife-86032-supp1.xlsx-Supplementary_file_1a-Unnamed_67

Genes (21): HMGA1, NRARP, ILK, RRM1, COL6A1, H3-3B, ACOD1, AKAP12, TK1, BCKDK, COL16A1, GNAQ, SCO1, FUZ, PRKACA, XPA, PANK2, H2BC12, ENO3, TNFAIP6, PLK2
Column: elife-86032-supp1.xlsx-Supplementary_file_1a-Unnamed_68

Genes (20): TDG, CACNA1D, ENTPD3, RRM2, UBE2V2, ALDH3A2, INSM1, SLC25A11, TNFAIP6, FAH, CITED2, GATA3, HACD3, HMGA2, COL17A1, COL6A2, PPCS, COX16, CNOT12, JAG1
Column: elife-86032-supp1.xlsx-Supplementary_file_1a-Unnamed_69

Genes (20): GATA5, NUP88, COL6A3, RPS3, VCAN, DTYMK, BRCA2, KCNB1, NDRG1, ATP2B1, HPSE, COL18A1, SREBF1, OCA2, LDHA, ADAM12, HAPLN1, SLBP, LDLR, IRF4
Column: elife-86032-supp1.xlsx-Supplementary_file_1a-Unnamed_70

Genes (20): CD80, ID1, MFAP5, MAPDA, COL6A5, ATP5MC2, APOE, COL19A1, ATM, TP53, TXNIP, PYCR3, NAGLU, HEPN1, ACADVL, SPP1, SMC4, PFKFB1, GBX2, JAG2
Column: elife-86032-supp1.xlsx-Supplementary_file_1a-Unnamed_71

Genes (20): ITGBL1, IDO1, TACC3, ADIPOR1, GSR, HES1, CCND2, GCNT2, MCCC2, COL6A6, PARP1, CHEK1, ZNF292, COQ10A, ADPRM, ALDOC, COL1A1, ABCB11, CD44, JUN
Column: elife-86032-supp1.xlsx-Supplementary_file_1a-Unnamed_72

Genes (20): CSF3, COL1A2, JUNB, TP53I3, CKM, ADCY9, RPS27A, COX5B, PTGS2, JMJD6, PIK3R1, NUDT9, GDNF, IGF1R, MANBA, COL7A1, GCH1, HMGA2, HNRNPH1, TIPIN
Column: elife-86032-supp1.xlsx-Supplementary_file_1a-Unnamed_73

Genes (20): GLIPR2, COL20A1, MAFF, UBC, MGLL, STC1, TMPO, B3GAT1, POLR2D, KIT, IGF2BP3, OAZ1, COQ3, GNG3, CD55, HNRNPL, COL8A1, NUAK1, SUCLA2, CTPS1
Column: elife-86032-supp1.xlsx-Supplementary_file_1a-Unnamed_74

Genes (20): HOPX, HNRNPDL, SLC52A1, RRM2, LAMB2, GREM1, FANCD2, IL6, PRKAA2, IL4I1, FAM162A, TOP2A, COL21A1, JAG2, COL8A2, TACO1, HACD3, CPAP, EDN1, ST3GAL4
Column: elife-86032-supp1.xlsx-Supplementary_file_1a-Unnamed_75

Genes (19): XPC, GSC, SLC2A2, LEP, ACAT1, HILPDA, EREG, ITGA3, COL22A1, TTK, NUP98, TXNDC9, CETN2, ICAM1, MMACHC, GLRX, RPS16, COL9A1, NDUFB5
Column: elife-86032-supp1.xlsx-Supplementary_file_1a-Unnamed_76

Genes (19): CBLIF, LRRC17, RPS19, CNOT8, PLD1, IDH1, NDUFAF1, NUP107, TYMS, TKT, ERO1A, COL23A1, ITGA5, TUBB4B, LGALS1, ACSL1, POLR2K, GSK3B, COL9A2
Column: elife-86032-supp1.xlsx-Supplementary_file_1a-Unnamed_77

Genes (19): ACACB, FUT4, BABAM2, SSRP1, BCAT2, IKZF1, LRPPRC, IMPDH2, LGALS9, COL9A3, ITGA6, IFI30, COL24A1, TCN1, ADCY1, ANGPTL4, TYMS, GAPDH, HAND2
Column: elife-86032-supp1.xlsx-Supplementary_file_1a-Unnamed_78

Genes (19): PFAS, NDUFA9, DDIT4, CTRB1, ITGAV, RFK, CDC25C, PRKACG, ACER3, ATM, TPI1, LHX1, GCDH, UBR7, IRX3, GCH1, POSTN, COL25A1, HAS2
Column: elife-86032-supp1.xlsx-Supplementary_file_1a-Unnamed_79

Genes (19): CNOT11, HDAC2, ITGB1, XRCC4, CACNB2, RPL18A, CBX1, CTRB2, ENO2, LIF, ITGAM, NT5E, GPC3, UHRF1, COL26A1, EGLN1, DCTPP1, ETFA, PIK3C3
Column: elife-86032-supp1.xlsx-Supplementary_file_1a-Unnamed_80

Genes (19): UPP1, CCNO, UNG, KCNC2, NID2, GYS2, BCO1, KLHL24, UQCRC2, KDR, COL27A1, SYNJ2, HES1, ITGB3, CTSB, BTG2, LMNA, IL1R1, SLC5A5
Column: elife-86032-supp1.xlsx-Supplementary_file_1a-Unnamed_81

Genes (19): JAG1, ZNF385A, CTSD, KIT, HEY1, ETHE1, GNGT2, XPC, LYN, ITGB8, SLC19A3, NT5C1B, RRAS2, NDUFB10, COL28A1, USP1, TMEM45A, OSBPL6, DSE
Column: elife-86032-supp1.xlsx-Supplementary_file_1a-Unnamed_82

Genes (19): KDM3A, OGDH, WDR76, HEY2, RALY, USP1, CTSG, ADSS1, KDR, KLK10, SLC16A3, UST, COL2A1, GNG8, SMAD4, LIF, ALDH1L2, FANCC, LIPE
Column: elife-86032-supp1.xlsx-Supplementary_file_1a-Unnamed_83

Genes (19): ABRAXAS1, KRAS, MEF2A, KRT14, HEYL, B3GAT2, ENTPD5, FDFT1, SEPHS2, POLA2, CACNB3, MPC2, HIBADH, MARCKS, CTSK, ERCC3, MTHFS, ZNF395, COL3A1
Column: elife-86032-supp1.xlsx-Supplementary_file_1a-Unnamed_84

Genes (19): MEF2C, LATS2, DPYD, HEY1, KRT19, POLR2H, RNF168, HGF, FPGS, CTSL, AIMP2, GNG4, NFKBIA, GCLM, SDHC, EPM2A, LRP2, EGLN3, COL4A1
Column: elife-86032-supp1.xlsx-Supplementary_file_1a-Unnamed_85

Genes (18): AHCYL1, LGR5, L1CAM, PSMA2, HIF1A, PPP2R5D, CTSS, ENPP2, COL4A2, RFC4, NDUFS6, ENTPD8, HMGB3, MXRA5, KITLG, SPIDR, NINJ1, AACS
Column: elife-86032-supp1.xlsx-Supplementary_file_1a-Unnamed_86

Paper: PMC10238095 (part 1 of 3)
